Source: Rummagene, which extracts columns of genes from supplementary tables. Genes are given as human symbols even where the study used another organism, and not in the table's order.

Genes (67): MACF1, TTC3, BSN, PKHD1, INO80, PDE4DIP, PLXNB2, USF3, TP53, CEP350, PIK3CA, EPG5, DNAH17, TBC1D12, CMYA5, PARD3, ALMS1, DNAH7, BAZ2B, KMT2C, DOP1B, VPS13D, RELN, APC, SRRM2, PLEKHH2, BDP1, EP400, ATR, AHNAK, BPTF, ATP10A, MYO16, FAT3, BIRC6, KRAS, UBR5, ANKHD1, NCOR1, ANK3, PBRM1, POLQ, RNF213, ARID1A, XIRP2, CHD7, NAV3, KMT2A, PCDH11X, ADGRV1, SPEN, FRY, CHD9, MGA, MICAL2, FGFR3, DMXL2, DNAH8, ERBB3, CAMSAP1, UBE4B, BRCA2, APOB, AKAP9, TCHH, PTPRD, SMCHD1
Column: oncotarget-09-4537-s002.xlsx-Sheet1-Supplementary_Table_2_Significantly_Mutated_Genes_between_TCGA_APOBEC-high_and_APOBEC-low_groups
Caption: APOBEC-low tumors were more likely to have mutations in KRAS and FGFR3 (Figure 3A–3B; **Supplementary Table 2**)

Paper: PMC5796993
